Gene lists read by software from the paper's tables and supplementary files (Rummagene). Names were converted to human gene symbols, whatever the organism studied; row order is not kept.

Genes (2374): ABCA1, ABCA12, ABCA2, ABCA7, ABCA8, ABCB1, ABCB11, ABCB4, ABCC1, ABCC2, ABCC8, ABCE1, ABCG2, ABHD14A, ABHD14B, ABLIM2, ABTB3, ACACB, ACAP1, ACAP3, ACKR3, ACO1, ACOD1, ACP3, ACP6, ACSL1, ACSM6, ACSS3, ACTMAP, ACTN3, ADAM15, ADAM29, ADAM32, ADAMDEC1, ADAMTS10, ADAMTS12, ADAMTS13, ADAMTS16, ADAMTS17, ADAMTS18, ADAMTS6, ADAMTSL2, ADAMTSL4, ADCY2, ADCY4, ADCY7, ADCY9, ADGB, ADGRA2, ADGRA3, ADGRF5, ADGRL1, ADGRL2, ADGRV1, ADH5, ADSL, ADSS2, AFAP1, AFF2, AFF4, AFM, AFMID, AGAP1, AGBL2, AGFG2, AGO1, AGO3, AGPS, AGT, AHCTF1, AHCYL1, AHNAK, AHNAK2, AHRR, AIRE, AKAP3, AKAP7, AKNA, AKT1S1, ALDH16A1, ALDH2, ALDH3B2, ALG1, ALG3, ALK, ALKBH7, ALS2CL, ALX4, AMER1, AMMECR1L, AMN1, AMPH, AMY2A, AMY2B, AMZ2, ANGPT1, ANK3, ANKDD1B, ANKFN1, ANKH, ANKHD1, ANKHD1-EIF4EBP3, ANKIB1, ANKRD12, ANKRD17, ANKRD26, ANKRD30A, ANKRD34A, ANKRD52, ANKRD55, ANKRD62, ANKS1B, ANO2, ANO5, ANP32B, ANTXRL, ANXA7, AOAH, AOPEP, AP1G1, AP1G2, AP4S1, API5, APLP2, APOB, APOBEC3F, APPL2, AQP7, AQR, ARAF, ARAP3, ARCN1, ARFGEF1, ARFGEF3, ARHGAP15, ARHGAP21, ARHGAP22, ARHGAP25, ARHGAP26, ARHGAP27, ARHGAP31, ARHGEF10, ARHGEF11, ARHGEF19, ARHGEF26, ARHGEF28, ARHGEF37, ARHGEF6, ARID4B, ARMC10, ARMC12, ARMC2, ARMC5, ARMH4, ARRB1, ARSF, ASB5, ASH1L, ASNSD1, ASPG, ASPH, ASPM, ASTN2, ASXL1, ASZ1, ATAD2, ATAD2B, ATAD3C, ATAD5, ATG14, ATG3, ATIC, ATM, ATOSA, ATP10A, ATP11B, ATP13A2, ATP13A4, ATP2A3, ATP2C1, ATP2C2, ATP4A, ATP5MC2, ATP6V0A1, ATP6V0A2, ATP6V0D2, ATP6V1C1, ATP6V1C2, ATP6V1D, ATP8A1, ATP8B1, ATP9A, ATR, ATRX, ATXN2, ATXN7, AVIL, AXDND1, B3GALNT1, B3GAT3, B4GALNT3, B4GALT2, B4GALT3, B4GALT6, BACC1, BAG3, BAG5, BAIAP3, BANK1, BAZ1A, BAZ2B, BCAR1, BCAS1, BCAT1, BCORL1, BCR, BDP1, BEND3, BICC1, BIRC6, BIVM, BIVM-ERCC5, BLOC1S2, BLOC1S6, BLTP1, BMP2K, BNIPL, BOLA1, BOP1, BPIFA3, BPTF, BRAP, BRAT1, BRCA2, BRINP2, BROX, BRPF1, BRPF3, BSG, BSN, BTAF1, BUB3, BUD13, BYSL, C10orf88, C15orf40, C19orf47, C19orf73, C1RL, C1orf94, C2CD2, C2CD3, C6orf62, C7, C8A, C9orf152, CAB39L, CABIN1, CABYR, CACNA1A, CACNA1C, CACNA1D, CACNA1E, CACNA1S, CACNA2D1, CACNG4, CACTIN, CADPS2, CALB2, CALM3, CALR3, CAMTA2, CAND1, CANT1, CAPN13, CAPS2, CAPZA1, CARD10, CARM1, CARMIL1, CASP10, CAT, CATSPERD, CATSPERT, CBARP, CBLN4, CBX2, CC2D1B, CCAR1, CCDC112, CCDC138, CCDC15, CCDC169, CCDC169-SOHLH2, CCDC174, CCDC18, CCDC180, CCDC190, CCDC30, CCDC38, CCDC40, CCDC57, CCDC61, CCDC62, CCDC88C, CCL11, CCL19, CCL3L1, CCL3L3, CCN1, CCNC, CCNF, CCNT1, CCNY, CCR6, CCRL2, CCT2, CCT4, CCT8, CD101, CD109, CD37, CD86, CD99L2, CDC23, CDC27, CDC40, CDC42BPA, CDC42BPB, CDC6, CDC73, CDCP1, CDH13, CDH23, CDH24, CDH5, CDHR1, CDHR4, CDK2AP1, CDK4, CDK5, CDKAL1, CDKL5, CDT1, CEACAM16, CEACAM19, CEBPG, CEBPZ, CELSR1, CENPE, CENPF, CENPN, CENPU, CEP112, CEP120, CEP170, CEP192, CEP250, CEP290, CEP295, CEP350, CEP43, CEP63, CEP70, CEP78, CEP83, CEP85L, CEP89, CEP95, CEP97, CERS6, CES4A, CFAP20DC, CFAP251, CFAP44, CFAP47, CFAP54, CFAP61, CFAP70, CFAP74, CFAP91, CFH, CFHR1, CGN, CHD1, CHD3, CHD5, CHD9, CHEK2, CHN1, CHODL, CHST2, CHST6, CHURC1, CHURC1-FNTB, CIB2, CIDEA, CILP2, CIMIP2A, CIRBP, CIROZ, CKMT2, CLASP2, CLCA1, CLCA2, CLCN1, CLCN6, CLDN20, CLDN8, CLEC12A, CLEC16A, CLEC4G, CLIC3, CLIP1, CLNK, CLRN1, CLUL1, CLYBL, CMBL, CMSS1, CMTM2, CNBD2, CNDP2, CNGA1, CNGA2, CNGB1, CNGB3, CNKSR2, CNN1, CNN2, CNNM2, CNOT9, CNTD1, CNTN1, CNTNAP1, CNTNAP3B, CNTNAP4, CNTRL, COASY, COBL, COL11A1, COL11A2, COL13A1, COL14A1, COL16A1, COL1A1, COL24A1, COL3A1, COL4A2, COL4A3, COL4A6, COL5A2, COL5A3, COL6A3, COL6A6, COL7A1, COL9A2, COMMD7, COPG1, COPS4, COQ5, CORO7, CORO7-PAM16, CPA2, CPAP, CPB2, CPD, CPEB4, CPLANE1, CPNE6, CPOX, CPS1, CPT1C, CPXM2, CR1, CR2, CRB1, CREBBP, CREBRF, CREM, CRIM1, CRLF3, CRMP1, CRNKL1, CROT, CRTC2, CSDE1, CSE1L, CSMD3, CSNK2A2, CSPG4, CSPP1, CST6, CSTF2T, CTBP2, CTCFL, CTIF, CTNNA2, CTNND2, CTR9, CTSL, CTTNBP2, CUBN, CUL4B, CUL7, CWC22, CXCL12, CXXC5, CXorf58, CYFIP1, CYLD, CYP20A1, CYP26A1, CYP2D6, CYP3A5, CYP3A7, CYP3A7-CYP3A51P, CYP4V2, CYSRT1, CYTH1, CYTH4, D2HGDH, DAB2IP, DAG1, DALRD3, DAZL, DBF4, DBF4B, DBT, DCAF6, DCAF8, DCP1A, DCP1B, DCT, DCX, DDAH1, DDOST, DDX10, DDX39B, DDX54, DDX55, DEDD, DEFB125, DEGS1, DENND1A, DENND2C, DENND4A, DEPDC1, DEPDC5, DERA, DGAT2, DGKB, DGKH, DGKK, DHODH, DHRS7, DHRS7B, DHRS7C, DHTKD1, DHX29, DHX36, DHX57, DHX58, DHX8, DIDO1, DIP2B, DIP2C, DISP2, DISP3, DLAT, DLGAP5, DMAC2L, DMC1, DMD, DMXL2, DNAAF1, DNAH10, DNAH11, DNAH14, DNAH17, DNAH2, DNAH3, DNAH5, DNAH7, DNAH8, DNAH9, DNAI1, DNAI4, DNAJA4, DNAJB4, DNAJC13, DNAJC14, DNAJC16, DNAJC18, DNAJC3, DNASE1L1, DNASE2B, DNM2, DNMBP, DOCK1, DOCK11, DOCK7, DOCK8, DOCK9, DOK3, DOP1B, DPP10, DPYD, DPYSL2, DQX1, DRC3, DRC9, DSC1, DSC2, DSCAM, DSCAML1, DSG1, DSG2, DSP, DST, DTL, DTNBP1, DUOX2, DUSP19, DUSP28, DVL1, DYDC1, DYDC2, DYNC1H1, DYNC1LI2, DYRK1A, DYRK4, DZIP1, DZIP3, E2F4, EAPP, EBF1, ECE1, ECPAS, ECT2L, EDAR, EDC3, EDNRA, EEA1, EEF1AKMT1, EFNA5, EFR3A, EFS, EFTUD2, EGFR, EGR1, EGR3, EHD1, EHMT2, EIF2AK2, EIF2AK3, EIF3A, EIF3M, EIF4A3, EIF4EBP2, EIF4G1, EIF5A2, EIF6, ELAC2, ELN, ELOA2, ELOVL1, ELP1, ELP2, ELP5, EMC7, EMC9, EME1, EME2, EMILIN2, EML5, EMSY, ENAH, ENPEP, EP400, EPAS1, EPB41L4B, EPCAM, EPDR1, EPHA10, EPHB1, EPHB6, EPPK1, ERCC6, ERGIC2, ERI1, ERICH3, ERLIN2, ERN1, ERO1B, ERP44, ESPL1, ESX1, EVC2, EVI5, EXD3, EXOSC10, EXOSC2, EYS, EZH2, F11, F9, FAH, FAM124B, FAM13B, FAM161B, FAM170B, FAM171B, FAM221B, FAM50B, FANCC, FANCG, FAP, FARP1, FAT1, FAT3, FBN2, FBN3, FBRS, FBXO15, FBXO16, FBXO34, FBXO6, FBXW10, FBXW9, FCGR2A, FCGRT, FCHO1, FCHO2, FCHSD2, FCRL3, FDFT1, FER, FERMT2, FGD1, FGD3, FGF8, FGF9, FHIP2A, FHIP2B, FIG4, FIGN, FIGNL1, FKBP2, FKTN, FLG2, FLNC, FLOT2, FLRT1, FLT3, FLVCR1, FMN1, FMN2, FMR1, FN1, FNDC3A, FNDC3B, FNIP1, FOLH1, FOSL2, FOXA3, FOXJ2, FOXK1, FOXK2, FOXL2, FOXN1, FOXO3, FOXP2, FPGT-TNNI3K, FRA10AC1, FRAS1, FREM1, FREM2, FREM3, FRMD3, FRMD7, FRMPD1, FRMPD2, FRMPD3, FRY, FRYL, FSD1, FSD1L, FSHR, FSIP1, FSIP2, FSTL4, FTSJ3, FUBP3, FUT8, FXR2, FYB1, GABPA, GABRQ, GALM, GALNT10, GALNT11, GALNT8, GALNTL5, GAPVD1, GAREM2, GARIN5B, GARNL3, GAS2L3, GATA1, GATAD2A, GBF1, GBX1, GCA, GCN1, GCOM1, GDAP1, GDF10, GDF3, GDF5, GDI1, GEMIN4, GFRA2, GFRAL, GGCX, GGNBP2, GGT7, GHDC, GINS1, GIPC3, GJA1, GKAP1, GLI3, GLYCTK, GMPPB, GMPS, GNAO1, GNB1, GNL3L, GNLY, GNPTAB, GOLGA3, GOLGA5, GOLGA8H, GOLGB1, GOLM1, GORASP2, GOSR2, GOT1L1, GPAA1, GPC3, GPC5, GPD1L, GPI, GPR155, GPR162, GPR34, GPR39, GPR50, GPR61, GPRIN3, GPS1, GPSM2, GREB1, GRHL1, GRHL2, GRIA4, GRID2, GRIK1, GRIK2, GRIN1, GRIN2C, GRIN3B, GRK2, GRM4, GRM8, GSPT1, GSTCD, GTF2I, GTPBP10, GUCA2B, GUF1, GYPB, GZMM, H2BC11, H6PD, HACL1, HAPLN3, HAPSTR1, HAUS3, HAVCR1, HCRTR1, HCRTR2, HDAC8, HEATR1, HEATR6, HELZ2, HEPACAM2, HEPHL1, HERC1, HERC2, HERC6, HGD, HGH1, HHLA1, HHLA2, HIF1A, HIPK4, HIVEP1, HIVEP2, HK2, HKDC1, HLA-F, HLTF, HMCN1, HMGXB4, HNRNPA1L2, HNRNPH1, HOMER1, HOOK1, HOOK2, HOXA10, HOXA5, HOXB5, HOXC10, HOXC9, HOXD1, HPGD, HPS6, HPSE, HS3ST4, HSD17B12, HSD17B8, HSP90B1, HSPA4, HSPA5, HSPA6, HSPH1, HYKK, HYPK, IAPP, IARS2, ICAM3, IDH3A, IDO2, IFNA21, IFNGR1, IFT172, IFT54, IFT57, IFT70A, IFT74, IFT80, IGF2BP1, IGF2R, IGFBP1, IGFBP6, IGFN1, IKBKE, IKZF1, IKZF5, IL10RA, IL13RA2, IL17B, IL1R1, IL2RA, IL37, IL5RA, IL6R, ILF3, INAVA, INHBA, INPP4B, INPP5B, INPP5K, INSC, INSRR, INTS10, INTS14, INTS7, IPO11, IPO13, IQGAP3, IQSEC1, IRAK2, IST1, ISY1, ISY1-RAB43, ISYNA1, ITFG2, ITGA4, ITGA8, ITGAE, ITGAV, ITGB4, ITIH1, ITSN1, IVL, IZUMO1, IZUMO4, JAG1, JAK1, JAKMIP1, JAM2, JAM3, JARID2, JCAD, JCHAIN, JMJD1C, JMY, JPT1, KALRN, KANSL1L, KAT2B, KAT6A, KAT6B, KATNAL1, KBTBD2, KBTBD7, KCNAB1, KCNAB2, KCND3, KCNG1, KCNH3, KCNH5, KCNH7, KCNJ10, KCNK10, KCNK3, KCNT2, KCNU1, KCTD19, KDM1B, KDM2A, KDM4C, KDM5B, KDM6B, KDM7A, KDR, KEL, KIAA0319, KIAA0586, KIAA1217, KIAA2013, KIDINS220, KIF11, KIF13B, KIF15, KIF18B, KIF1A, KIF20B, KIF21A, KIF21B, KIF24, KIF3A, KIF3C, KIF5B, KIR2DS1, KIR2DS2, KIR2DS3, KIR2DS4, KIR2DS5, KIT, KITLG, KLB, KLC2, KLHDC7A, KLHL1, KLHL17, KLHL29, KLHL31, KLHL32, KLHL4, KLHL5, KLHL7, KLK1, KLK12, KLK3, KLK4, KMT2E, KMT5A, KMT5B, KNL1, KNSTRN, KNTC1, KPNA5, KPNA6, KREMEN1, KRT17, KRT24, KRT5, KRT76, KRTAP10-12, KRTAP10-6, KRTAP3-1, KRTAP4-12, KRTAP4-2, KSR1, L2HGDH, L3MBTL4, LALBA, LAMA2, LAMA3, LAMA4, LAMB2, LAMB3, LAMP2, LANCL1, LAP3, LARS1, LATS2, LCE2C, LCLAT1, LCNL1, LCP2, LDHAL6B, LDHC, LDLR, LDLRAD2, LDLRAD4, LETMD1, LGALS8, LGR5, LHCGR, LIG4, LIN28B, LIN7A, LINGO4, LIPF, LMAN2, LMNB1, LMOD2, LMTK2, LONP1, LPAR1, LPAR2, LRBA, LRFN5, LRGUK, LRP12, LRP2, LRP3, LRP5, LRP6, LRP8, LRPPRC, LRRC14, LRRC19, LRRC23, LRRC24, LRRC25, LRRC36, LRRC39, LRRC49, LRRC56, LRRC8D, LRRFIP1, LRRIQ1, LRRK2, LRRN1, LSG1, LTBP1, LTBP3, LTF, LUC7L, LUC7L2, LUC7L3, LYN, LYSMD3, LYST, LZTR1, MACC1, MACF1, MAD1L1, MAEL, MAGEA1, MAGEA4, MAGEL2, MAGI1, MALRD1, MAML3, MAN1A1, MAN2A1, MANSC4, MAOB, MAP2, MAP2K7, MAP4K4, MAPK10, MAPT, MARCKS, MARK1, MARK2, MAST2, MAST3, MAST4, MATN3, MATN4, MAZ, MBIP, MBNL1, MCCC2, MCF2L, MCPH1, MCTP1, MDGA1, MDM4, MECOM, MED12L, MED13, MED13L, MED21, MED23, MEF2A, MELTF, METTL1, METTL21A, METTL25, MGA, MIB1, MIER1, MIER2, MIGA1, MIPEP, MITF, MKLN1, MKNK1, MLF1, MLLT10, MLLT11, MLXIPL, MMP24, MMP28, MOGS, MON2, MORC1, MORC4, MPDZ, MPHOSPH10, MPHOSPH9, MPP4, MRGBP, MRGPRX3, MRPL20, MRPL50, MRPS15, MRPS5, MS4A2, MSH3, MSH5, MSR1, MSRA, MT-ND6, MT1A, MTA1, MTA2, MTBP, MTCL2, MTDH, MTFP1, MTFR2, MTG1, MTO1, MTOR, MTPAP, MTREX, MTX2, MUC15, MUC16, MUC17, MUC19, MUC21, MUC3A, MUC4, MYBL1, MYBL2, MYBPC1, MYCBP2, MYH11, MYH14, MYH7B, MYH8, MYO10, MYO16, MYO1F, MYO5A, MYO5B, MYO5C, MYO6, MYO9A, MYRF, MYRFL, MYT1, N4BP2, NAA16, NAALADL1, NACC2, NALCN, NALF1, NAV1, NAV3, NBEA, NBPF15, NCAPD3, NCKAP1, NCKAP5L, NCKIPSD, NCOA2, NCOA3, NCOR2, NDC1, NDE1, NDEL1, NEB, NEFH, NEFL, NEK10, NELFCD, NEMF, NEMP1, NEUROD2, NF1, NFASC, NFATC1, NFRKB, NGLY1, NHEJ1, NHSL1, NICN1, NIN, NIPBL, NIPSNAP2, NLGN1, NLGN3, NLGN4X, NLRP12, NLRP3, NLRP9, NME8, NMNAT2, NMT2, NNT, NOD2, NOM1, NOP14, NOS1, NOTCH1, NOTCH2, NPAP1, NPBWR1, NPEPL1, NPFFR2, NPHP3, NPHS1, NPL, NPRL2, NPVF, NR0B1, NR2C1, NR3C1, NRCAM, NREP, NRF1, NRG4, NRIP3, NRP1, NRP2, NRXN2, NSMCE2, NT5C1B, NT5C1B-RDH14, NT5C3A, NT5E, NTMT2, NTN3, NTRK3, NUAK1, NUCB2, NUDCD3, NUDT12, NUGGC, NUMB, NUP214, NUP54, NUP85, NWD1, OAS3, ODAD4, ODF2, ODF2L, ODR4, OLA1, OR10AG1, OR10H3, OR10K1, OR13H1, OR1L1, OR2D3, OR2L8, OR2M2, OR2T33, OR4A5, OR4C3, OR4E2, OR4F15, OR52I2, OR5B17, OR5B2, OR6C6, OR6C68, OR6C74, OR6F1, OR8K5, OR9K2, OSBPL10, OSBPL1A, OSBPL3, OSBPL8, OSGIN1, OSTCP2, OTOF, OTOG, OTOP2, OVCH1, OXCT1, P2RX1, P2RX4, P2RY1, P2RY12, P2RY2, P3H2, PABPC4, PADI3, PAH, PALB2, PALM, PAMR1, PANK2, PANX2, PANX3, PAPPA, PARD6G, PARG, PARL, PARN, PARP6, PARP8, PASK, PATL1, PAX3, PAX6, PAXBP1, PBLD, PBXIP1, PCBD2, PCCA, PCCB, PCDH15, PCDH20, PCDHA4, PCDHA9, PCDHB1, PCDHB10, PCDHB11, PCDHB2, PCDHGA9, PCDHGB4, PCDHGB5, PCLO, PCM1, PCMTD1, PCNX2, PCNX4, PCSK6, PCYOX1, PDE11A, PDE3A, PDE4D, PDE7B, PDE8A, PDE8B, PDIA4, PDLIM2, PDLIM5, PDRG1, PDS5B, PDX1, PDXDC1, PDZD2, PDZD8, PEAK1, PELI1, PER2, PEX6, PEX7, PFKM, PGD, PGM5, PGR, PHF10, PHF12, PHF13, PHF14, PHF20, PHF3, PHF6, PHKA1, PHKB, PHLDB1, PHLPP1, PHTF1, PHYKPL, PI4K2A, PIEZO2, PIGA, PIGN, PIGT, PIGX, PIH1D1, PIK3C3, PIK3CA, PIK3R1, PIKFYVE, PIP4K2C, PIP5K1C, PITPNM2, PIWIL1, PIWIL2, PIWIL4, PKDREJ, PKHD1, PKHD1L1, PKN3, PKP2, PLA1A, PLA2G15, PLA2R1, PLAGL2, PLCB2, PLCB4, PLCD3, PLCE1, PLCH2, PLD5, PLEC, PLEKHA6, PLEKHG3, PLEKHO1, PLK3, PLOD1, PLPP2, PLRG1, PLS1, PLTP, PLXDC2, PLXNA1, PLXNA3, PLXNA4, PLXNB1, PLXND1, PMEL, PMS1, PNPLA7, PNPT1, POF1B, POFUT2, POGZ, POLD1, POLD3, POLE, POLG, POLH, POLQ, POLR2M, POLR3B, POLR3D, POLRMT, POMT2, POT1, POTEF, POU1F1, POU3F3, PPIL4, PPM1K, PPP1R10, PPP1R12A, PPP1R15A, PPP1R15B, PPP1R16B, PPP1R42, PPP2CB, PPP2R2B, PPP2R3C, PPP2R5A, PPP4R3B, PPP4R4, PPP6R2, PPP6R3, PPRC1, PRAMEF10, PRCC, PRDM10, PRDM15, PRDM16, PRDM4, PRDM5, PRDM8, PRG4, PRKAA2, PRKACA, PRKAG3, PRKAR2A, PRKDC, PRKG1, PRMT3, PRMT5, PROS1, PROX1, PROX2, PRP4K, PRPF38A, PRPF39, PRPF40A, PRPH2, PRR30, PRR35, PRRC2C, PRRG4, PRSS48, PRUNE2, PRX, PRXL2A, PSD, PSIP1, PSMA1, PSME3, PSME4, PSMG3, PTBP2, PTBP3, PTER, PTGR1, PTGS2, PTHLH, PTK2, PTK6, PTK7, PTPA, PTPN11, PTPN12, PTPN2, PTPN21, PTPN22, PTPN23, PTPN7, PTPRA, PTPRB, PTPRD, PTPRG, PTPRK, PTPRM, PTPRN, PTPRN2, PTPRZ1, PTRHD1, PUS7, PXDNL, PYCR2, PYGO1, QPRT, R3HDM2, RAB19, RAB28, RAB34, RAB37, RAB3GAP2, RABGAP1, RABL2B, RACK1, RAD17, RAD21, RAD23B, RAD51AP2, RAD54L, RAF1, RAI1, RAI14, RANBP17, RANBP6, RANBP9, RAP1A, RAP1B, RARS1, RASA3, RASAL2, RASD2, RASGRF2, RASSF4, RBAK, RBAK-RBAKDN, RBBP5, RBBP8NL, RBL2, RBM11, RBM27, RBM33, RBM6, RBMX, RBPMS, RC3H1, RCAN1, RCC1, RCOR1, REEP4, RELCH, RELN, REM1, REN, RERE, RESF1, RETSAT, RFC4, RFTN1, RGL3, RGN, RGP1, RGS1, RGS13, RGS4, RGS7, RGS7BP, RGSL1, RHOA, RHOBTB1, RHOG, RHOT1, RHPN1, RIC8B, RICTOR, RIMS1, RIMS2, RIN3, RIPK3, RIT2, RITA1, RLIG1, RMC1, RMND5B, RNASEK, RNF103, RNF103-CHMP3, RNF123, RNF145, RNF157, RNF167, RNF207, RNF213, RNF220, RNF38, RNPEP, ROBO1, ROBO3, ROCK1, ROCK2, RORB, ROS1, RP1, RP1L1, RPAP3, RPE65, RPGRIP1, RPL13A, RPL19, RPL21, RPL23, RPL3L, RPL4, RPP30, RPRD1A, RPS11, RPS14, RPS24, RPS29, RPS6KA5, RPS6KC1, RRAD, RRAS, RRM1, RRN3, RS1, RSPRY1, RSRC2, RTKN, RTN4RL2, RTTN, RUFY3, RUNDC3B, RUNX2, RUSC2, RXFP2, RXFP4, RXRA, RYK, RYR1, RYR2, SAAL1, SAFB, SAMD4A, SAMD8, SAMD9, SAMTOR, SAP30, SARDH, SART1, SATB2, SCAMP1, SCAMP3, SCAND3, SCAPER, SCFD1, SCLT1, SCN1A, SCN3A, SCN8A, SCP2, SCRN3, SCYL1, SDC4, SDCCAG8, SDR16C5, SDSL, SEC13, SEC14L1, SEC16B, SEC23IP, SELE, SEMA3A, SEMA3C, SEMA3D, SEMA4B, SEMA6A, SENP2, SENP8, SEPSECS, SERBP1, SERPINB1, SERPINB5, SERPINE1, SERPINE2, SERPINH1, SETD1A, SETD2, SETD4, SETD5, SEZ6, SEZ6L, SEZ6L2, SF3B2, SFMBT1, SFRP4, SGSM1, SH2B3, SH2D3A, SH3GL2, SH3RF1, SH3TC1, SH3TC2, SHANK3, SHCBP1L, SHOC1, SHROOM2, SHROOM4, SHTN1, SI, SIDT2, SIGLEC9, SIN3B, SIT1, SLC12A4, SLC12A8, SLC13A1, SLC17A3, SLC17A6, SLC18A3, SLC1A2, SLC1A3, SLC22A11, SLC22A4, SLC23A3, SLC24A1, SLC25A13, SLC25A21, SLC25A22, SLC25A38, SLC26A6, SLC26A8, SLC27A6, SLC28A1, SLC29A2, SLC29A4, SLC2A1, SLC2A10, SLC2A2, SLC2A6, SLC33A2, SLC35B1, SLC35F1, SLC35F5, SLC37A4, SLC38A10, SLC38A12, SLC38A2, SLC39A5, SLC44A2, SLC44A3, SLC44A5, SLC45A4, SLC46A3, SLC4A10, SLC4A1AP, SLC4A4, SLC4A7, SLC4A8, SLC52A1, SLC52A2, SLC52A3, SLC5A9, SLC60A2, SLC6A12, SLC6A9, SLCO3A1, SLCO4C1, SLCO5A1, SLCO6A1, SLF2, SLIT3, SLITRK3, SLK, SLMAP, SMARCA5, SMARCC1, SMC5, SMG1, SMOC1, SMOC2, SMYD4, SNIP1, SNTG2, SNX14, SNX17, SNX25, SNX29, SNX31, SORCS1, SORCS3, SORL1, SOS1, SOS2, SOX13, SOX21, SOX5, SOX6, SP110, SP140L, SPAG16, SPAG8, SPATA16, SPATA20, SPATA25, SPATA6, SPATA7, SPECC1, SPEF2, SPG11, SPICE1, SPIDR, SPNS3, SPOCK2, SPRY1, SPSB3, SPTA1, SPTAN1, SPTB, SPTBN5, SREBF1, SREK1, SRGAP2, SRP54, SRPX, SRRM4, SSC5D, SSH2, SSTR4, SSU72, ST6GALNAC5, ST8SIA2, STAB1, STAG1, STARD3, STAT2, STC2, STK31, STON1, STON1-GTF2A1L, STRADB, STRIP1, STS, STT3B, STX4, SUCO, SUDS3, SUGP1, SULT1A2, SUMF1, SUPT7L, SURF4, SUZ12, SYCP2, SYN2, SYNC, SYNE1, SYNE2, SYNE3, SYNPO2, SYNPO2L, SYNPR, SYNRG, SYPL2, SYS1, SYT10, SYT6, SYTL2, TAB2, TACC2, TADA2A, TAF15, TAF3, TAGLN, TANC1, TAOK1, TAP2, TAPT1, TARBP1, TAS2R14, TAS2R20, TAS2R45, TAS2R60, TASOR2, TBATA, TBC1D10B, TBC1D2, TBC1D22A, TBC1D23, TBC1D25, TBC1D26, TBC1D5, TBCD, TBCK, TBK1, TCAIM, TCF25, TCF4, TCHH, TCHHL1, TDRD3, TDRD5, TDRD9, TEAD1, TECRL, TELO2, TENM4, TESK2, TET3, TEX14, TF, TFAP2B, TFB1M, TFG, TGFBR1, TGFBR3, TGM1, TGM3, TGM6, THADA, THRAP3, THSD1, THSD7A, TIE1, TIMM17A, TIMP2, TIPARP, TIPE3, TJP3, TKT, TLCD1, TLE4, TLL1, TLL2, TLN1, TLN2, TM6SF2, TM9SF2, TMC7, TMEM117, TMEM132E, TMEM138, TMEM150A, TMEM156, TMEM163, TMEM176B, TMEM183A, TMEM204, TMEM26, TMEM38B, TMEM39B, TMEM53, TMEM63A, TMEM64, TMEM94, TMF1, TMPPE, TMPRSS11E, TMPRSS11F, TMPRSS6, TMPRSS7, TMTC2, TMX3, TNFAIP3, TNFAIP6, TNFRSF10C, TNFRSF10D, TNFRSF19, TNFSF18, TNKS2, TNNI3K, TNXB, TOGARAM1, TOP1, TOP2A, TOP2B, TOPBP1, TOR1AIP1, TOR1B, TP53INP1, TPH1, TPP2, TPR, TPRG1, TRAF3IP3, TRAK2, TRAPPC11, TRAPPC13, TRAPPC8, TRIM2, TRIM21, TRIM24, TRIM28, TRIM36, TRIM37, TRIM46, TRIM5, TRIM51, TRIM66, TRIM9, TRIO, TRPC1, TRPM3, TRPM7, TRRAP, TSHR, TSHZ2, TSPEAR, TSR3, TSSK3, TTC19, TTC21A, TTC21B, TTC27, TTC3, TTC8, TTF1, TTK, TTN, TUBB3, TUBD1, TUBE1, TUBGCP5, TUT4, TVP23C-CDRT4, TXNDC11, TXNRD1, TYW1B, TYW5, UACA, UAP1, UBAC2, UBE2D1, UBE2E1, UBE2J2, UBE2O, UBE2Q2, UBE2Z, UBE3C, UBR3, UBR5, UBXN8, UFL1, UFSP2, UGT2B17, UHRF2, UIMC1, UMOD, UMPS, UNC13C, UNC79, UNC80, UNK, UPF3A, URB1, URB2, UROD, USF3, USH2A, USHBP1, USP1, USP14, USP2, USP22, USP25, USP28, USP34, USP37, USP38, USP40, USP47, USP7, USP9X, USPL1, UTP20, UVSSA, VAC14, VAMP8, VARS2, VAV2, VCL, VKORC1L1, VMO1, VMP1, VN1R2, VNN1, VNN2, VPS13A, VPS13C, VPS13D, VPS18, VPS37D, VPS41, VPS4B, VPS50, VTA1, VWA8, VWCE, VWDE, VWF, WASL, WBP11, WDFY3, WDR11, WDR18, WDR3, WDR38, WDR49, WDR7, WDR70, WDR72, WDR75, WDR77, WIPI1, WIPI2, WNK2, WNT5A, WRNIP1, WTAP, WWC2, WWC3, XPNPEP2, XPO1, XPO4, XPO7, XPOT, XRN1, XYLT2, YEATS2, YIF1A, YLPM1, YTHDC1, YTHDF1, ZAN, ZBBX, ZBTB38, ZBTB43, ZC3H18, ZC3H7A, ZC3HAV1, ZCWPW1, ZDHHC13, ZFC3H1, ZFP14, ZFP57, ZFYVE1, ZG16, ZGRF1, ZIC3, ZIM3, ZMAT1, ZMIZ1, ZMYM4, ZMYND11, ZMYND8, ZNF100, ZNF107, ZNF169, ZNF174, ZNF205, ZNF208, ZNF219, ZNF251, ZNF264, ZNF267, ZNF274, ZNF280D, ZNF282, ZNF283, ZNF287, ZNF354A, ZNF358, ZNF384, ZNF385C, ZNF398, ZNF420, ZNF425, ZNF468, ZNF479, ZNF496, ZNF497, ZNF516, ZNF518A, ZNF534, ZNF574, ZNF606, ZNF608, ZNF609, ZNF626, ZNF646, ZNF682, ZNF684, ZNF69, ZNF70, ZNF708, ZNF726, ZNF728, ZNF772, ZNF839, ZNF841, ZNF99, ZP2, ZP4, ZRANB3, ZRSR2, ZSCAN32, ZSCAN5A, ZSWIM5, ZSWIM8, ZYG11B
Column: 41467_2022_29655_MOESM5_ESM.xlsx-G-R1-Unnamed_47
Caption: of AKT1 results in a more dramatic reversion of resistance in M-R cells (Fig. **3**)  Supplementary Dataset 3

Paper: PMC9019088 (part 11 of 14)
